Paper: PMC9122932 (part 12 of 23)
Gene lists read by software from the paper's tables and supplementary files (Rummagene). Names were converted to human gene symbols, whatever the organism studied; row order is not kept.

Column: 41598_2022_12610_MOESM2_ESM.xlsx-Supplementary_Table_S9-Unnamed_952
Caption: of patients in the BKT cohort are shown in Table 1 and Supplementary Table **S1**  Supplementary Tables
Genes (6): TRIAP1, A4GNT, RHOU, HDAC4, CCNG2, TP53BP1

Column: 41598_2022_12610_MOESM2_ESM.xlsx-Supplementary_Table_S9-Unnamed_953
Caption: of patients in the BKT cohort are shown in Table 1 and Supplementary Table **S1**  Supplementary Tables
Genes (6): RPRD1B, RTF2, CDK1, TP53BP2, ING4, CCNH

Column: 41598_2022_12610_MOESM2_ESM.xlsx-Supplementary_Table_S9-Unnamed_954
Caption: of patients in the BKT cohort are shown in Table 1 and Supplementary Table **S1**  Supplementary Tables
Genes (6): BRSK2, ZNF580, GAB2, CHMP5, TP73, BBS4

Column: 41598_2022_12610_MOESM2_ESM.xlsx-Supplementary_Table_S9-Unnamed_955
Caption: of patients in the BKT cohort are shown in Table 1 and Supplementary Table **S1**  Supplementary Tables
Genes (6): CDC6, EGFL7, TM4SF5, WIZ, GTSE1, TPR

Column: 41598_2022_12610_MOESM2_ESM.xlsx-Supplementary_Table_S9-Unnamed_956
Caption: of patients in the BKT cohort are shown in Table 1 and Supplementary Table **S1**  Supplementary Tables
Genes (6): TICRR, DTL, LEF1, RRAGD, CDC20, TSC1

Column: 41598_2022_12610_MOESM2_ESM.xlsx-Supplementary_Table_S9-Unnamed_957
Caption: of patients in the BKT cohort are shown in Table 1 and Supplementary Table **S1**  Supplementary Tables
Genes (6): MZB1, ANAPC11, BCAT1, ARNT2, TSC2, UBA3

Column: 41598_2022_12610_MOESM2_ESM.xlsx-Supplementary_Table_S9-Unnamed_958
Caption: of patients in the BKT cohort are shown in Table 1 and Supplementary Table **S1**  Supplementary Tables
Genes (6): MFN2, ZC3HC1, KNSTRN, TSG101, IER5, RAD9A

Column: 41598_2022_12610_MOESM2_ESM.xlsx-Supplementary_Table_S9-Unnamed_959
Caption: of patients in the BKT cohort are shown in Table 1 and Supplementary Table **S1**  Supplementary Tables
Genes (6): TTK, GADD45GIP1, RAD17, CEND1, KIF14, SIRT7

Column: 41598_2022_12610_MOESM2_ESM.xlsx-Supplementary_Table_S9-Unnamed_960
Caption: of patients in the BKT cohort are shown in Table 1 and Supplementary Table **S1**  Supplementary Tables
Genes (6): RAD21, PDGFB, PRC1, CD320, TUBA4A, CDC25B

Column: 41598_2022_12610_MOESM2_ESM.xlsx-Supplementary_Table_S9-Unnamed_961
Caption: of patients in the BKT cohort are shown in Table 1 and Supplementary Table **S1**  Supplementary Tables
Genes (6): RAD51, ANGEL2, TUBG1, FGF19, PLAC8, CINP

Column: 41598_2022_12610_MOESM2_ESM.xlsx-Supplementary_Table_S9-Unnamed_962
Caption: of patients in the BKT cohort are shown in Table 1 and Supplementary Table **S1**  Supplementary Tables
Genes (6): PDCD2, CDC42, RAD51C, PDGFRB, OPN1MW2, PKMYT1

Column: 41598_2022_12610_MOESM2_ESM.xlsx-Supplementary_Table_S9-Unnamed_963
Caption: of patients in the BKT cohort are shown in Table 1 and Supplementary Table **S1**  Supplementary Tables
Genes (6): FGFBP1, CDK11A, UNC119, FZR1, CHMP3, RAD51B

Column: 41598_2022_12610_MOESM2_ESM.xlsx-Supplementary_Table_S9-Unnamed_964
Caption: of patients in the BKT cohort are shown in Table 1 and Supplementary Table **S1**  Supplementary Tables
Genes (5): PDE1A, CDK5RAP1, USP2, RAD51D, UBE2B

Column: 41598_2022_12610_MOESM2_ESM.xlsx-Supplementary_Table_S9-Unnamed_965
Caption: of patients in the BKT cohort are shown in Table 1 and Supplementary Table **S1**  Supplementary Tables
Genes (5): RAN, ATRAID, UBE2D1, ACVR1B, HECA

Column: 41598_2022_12610_MOESM2_ESM.xlsx-Supplementary_Table_S9-Unnamed_966
Caption: of patients in the BKT cohort are shown in Table 1 and Supplementary Table **S1**  Supplementary Tables
Genes (5): USP8, RANBP1, CAB39, UBE2E1, PDGFA

Column: 41598_2022_12610_MOESM2_ESM.xlsx-Supplementary_Table_S9-Unnamed_967
Caption: of patients in the BKT cohort are shown in Table 1 and Supplementary Table **S1**  Supplementary Tables
Genes (5): UIMC1, LATS1, UBE2E2, SIRT6, RASA1

Column: 41598_2022_12610_MOESM2_ESM.xlsx-Supplementary_Table_S9-Unnamed_968
Caption: of patients in the BKT cohort are shown in Table 1 and Supplementary Table **S1**  Supplementary Tables
Genes (5): UVRAG, RB1, RTEL1, CNOT9, PDGFB

Column: 41598_2022_12610_MOESM2_ESM.xlsx-Supplementary_Table_S9-Unnamed_969
Caption: of patients in the BKT cohort are shown in Table 1 and Supplementary Table **S1**  Supplementary Tables
Genes (5): PDGFRA, SMC3, TMEM8B, RBBP4, WEE1

Column: 41598_2022_12610_MOESM2_ESM.xlsx-Supplementary_Table_S9-Unnamed_970
Caption: of patients in the BKT cohort are shown in Table 1 and Supplementary Table **S1**  Supplementary Tables
Genes (5): IL23A, RBBP7, WNT5A, CDK12, BOD1

Column: 41598_2022_12610_MOESM2_ESM.xlsx-Supplementary_Table_S9-Unnamed_971
Caption: of patients in the BKT cohort are shown in Table 1 and Supplementary Table **S1**  Supplementary Tables
Genes (5): WNT10B, MAP3K20, PDGFRB, CCNB2, RBBP8

Column: 41598_2022_12610_MOESM2_ESM.xlsx-Supplementary_Table_S9-Unnamed_972
Caption: of patients in the BKT cohort are shown in Table 1 and Supplementary Table **S1**  Supplementary Tables
Genes (5): CCNE2, WNT9A, KLF13, TUBA8, RBL1

Column: 41598_2022_12610_MOESM2_ESM.xlsx-Supplementary_Table_S9-Unnamed_973
Caption: of patients in the BKT cohort are shown in Table 1 and Supplementary Table **S1**  Supplementary Tables
Genes (5): CTDP1, RBL2, XPC, CDK14, ENPP3

Column: 41598_2022_12610_MOESM2_ESM.xlsx-Supplementary_Table_S9-Unnamed_974
Caption: of patients in the BKT cohort are shown in Table 1 and Supplementary Table **S1**  Supplementary Tables
Genes (5): XPO1, PDPK1, SENP2, PGGT1B, ZNF830

Column: 41598_2022_12610_MOESM2_ESM.xlsx-Supplementary_Table_S9-Unnamed_975
Caption: of patients in the BKT cohort are shown in Table 1 and Supplementary Table **S1**  Supplementary Tables
Genes (5): XRCC3, CCND1, GHRL, ABCB1, SLFN11

Column: 41598_2022_12610_MOESM2_ESM.xlsx-Supplementary_Table_S9-Unnamed_976
Caption: of patients in the BKT cohort are shown in Table 1 and Supplementary Table **S1**  Supplementary Tables
Genes (5): YWHAE, OPN1LW, PIK3C3, SERPINF1, NEK9

Column: 41598_2022_12610_MOESM2_ESM.xlsx-Supplementary_Table_S9-Unnamed_977
Caption: of patients in the BKT cohort are shown in Table 1 and Supplementary Table **S1**  Supplementary Tables
Genes (5): CHMP7, YWHAG, PIM1, ATP8A2, BCL2

Column: 41598_2022_12610_MOESM2_ESM.xlsx-Supplementary_Table_S9-Unnamed_978
Caption: of patients in the BKT cohort are shown in Table 1 and Supplementary Table **S1**  Supplementary Tables
Genes (5): PIN1, RDX, ARHGEF2, ZNF16, SIX4

Column: 41598_2022_12610_MOESM2_ESM.xlsx-Supplementary_Table_S9-Unnamed_979
Caption: of patients in the BKT cohort are shown in Table 1 and Supplementary Table **S1**  Supplementary Tables
Genes (5): UPF1, PKD1, PCGF2, PF4, ZW10

Column: 41598_2022_12610_MOESM2_ESM.xlsx-Supplementary_Table_S9-Unnamed_980
Caption: of patients in the BKT cohort are shown in Table 1 and Supplementary Table **S1**  Supplementary Tables
Genes (5): BCL2L1, ZBTB17, PGF, BUB3, PKD2

Column: 41598_2022_12610_MOESM2_ESM.xlsx-Supplementary_Table_S9-Unnamed_981
Caption: of patients in the BKT cohort are shown in Table 1 and Supplementary Table **S1**  Supplementary Tables
Genes (5): AURKB, RNF112, PGGT1B, PKHD1, RFC1

Column: 41598_2022_12610_MOESM2_ESM.xlsx-Supplementary_Table_S9-Unnamed_982
Caption: of patients in the BKT cohort are shown in Table 1 and Supplementary Table **S1**  Supplementary Tables
Genes (5): RFC2, ZNF207, PGR, NOLC1, PLAGL1

Column: 41598_2022_12610_MOESM2_ESM.xlsx-Supplementary_Table_S9-Unnamed_983
Caption: of patients in the BKT cohort are shown in Table 1 and Supplementary Table **S1**  Supplementary Tables
Genes (5): BTG2, PTTG1, RFC3, PLK1, PHB1

Column: 41598_2022_12610_MOESM2_ESM.xlsx-Supplementary_Table_S9-Unnamed_984
Caption: of patients in the BKT cohort are shown in Table 1 and Supplementary Table **S1**  Supplementary Tables
Genes (5): PLRG1, SERPINB5, CHMP4C, ALMS1, RFC4

Column: 41598_2022_12610_MOESM2_ESM.xlsx-Supplementary_Table_S9-Unnamed_985
Caption: of patients in the BKT cohort are shown in Table 1 and Supplementary Table **S1**  Supplementary Tables
Genes (5): TUBA1A, SERPINE2, PRKAG3, KLF4, RFC5

Column: 41598_2022_12610_MOESM2_ESM.xlsx-Supplementary_Table_S9-Unnamed_986
Caption: of patients in the BKT cohort are shown in Table 1 and Supplementary Table **S1**  Supplementary Tables
Genes (5): ZNF655, PIM1, PML, RFPL1, TRIP13

Column: 41598_2022_12610_MOESM2_ESM.xlsx-Supplementary_Table_S9-Unnamed_987
Caption: of patients in the BKT cohort are shown in Table 1 and Supplementary Table **S1**  Supplementary Tables
Genes (5): RHEB, NABP2, PITX3, PELO, HAUS8

Column: 41598_2022_12610_MOESM2_ESM.xlsx-Supplementary_Table_S9-Unnamed_988
Caption: of patients in the BKT cohort are shown in Table 1 and Supplementary Table **S1**  Supplementary Tables
Genes (5): MIS18A, RING1, BRCC3, PKD2, CNOT8

Column: 41598_2022_12610_MOESM2_ESM.xlsx-Supplementary_Table_S9-Unnamed_989
Caption: of patients in the BKT cohort are shown in Table 1 and Supplementary Table **S1**  Supplementary Tables
Genes (5): FSD1, POLE3, PKHD1, TAOK2, BCL6

Column: 41598_2022_12610_MOESM2_ESM.xlsx-Supplementary_Table_S9-Unnamed_990
Caption: of patients in the BKT cohort are shown in Table 1 and Supplementary Table **S1**  Supplementary Tables
Genes (5): DDX39B, NHERF1, PLA2G1B, RNF2, SEPTIN5

Column: 41598_2022_12610_MOESM2_ESM.xlsx-Supplementary_Table_S9-Unnamed_991
Caption: of patients in the BKT cohort are shown in Table 1 and Supplementary Table **S1**  Supplementary Tables
Genes (5): HMGN5, RNF4, SEPTIN4, KIF3B, PLA2G2A

Column: 41598_2022_12610_MOESM2_ESM.xlsx-Supplementary_Table_S9-Unnamed_992
Caption: of patients in the BKT cohort are shown in Table 1 and Supplementary Table **S1**  Supplementary Tables
Genes (5): PLA2G4A, CD28, HAUS3, POLA1, RINT1

Column: 41598_2022_12610_MOESM2_ESM.xlsx-Supplementary_Table_S9-Unnamed_993
Caption: of patients in the BKT cohort are shown in Table 1 and Supplementary Table **S1**  Supplementary Tables
Genes (5): RECQL5, POLD1, PLAG1, MIIP, PAGR1

Column: 41598_2022_12610_MOESM2_ESM.xlsx-Supplementary_Table_S9-Unnamed_994
Caption: of patients in the BKT cohort are shown in Table 1 and Supplementary Table **S1**  Supplementary Tables
Genes (5): POLD2, OR2A4, ROCK1, ROCK2, PLAU

Column: 41598_2022_12610_MOESM2_ESM.xlsx-Supplementary_Table_S9-Unnamed_995
Caption: of patients in the BKT cohort are shown in Table 1 and Supplementary Table **S1**  Supplementary Tables
Genes (5): RPA1, POLE, CDC73, PLCD1, PSMF1

Column: 41598_2022_12610_MOESM2_ESM.xlsx-Supplementary_Table_S9-Unnamed_996
Caption: of patients in the BKT cohort are shown in Table 1 and Supplementary Table **S1**  Supplementary Tables
Genes (5): RPA2, CEP97, KIF23, POLE2, PLCG1

Column: 41598_2022_12610_MOESM2_ESM.xlsx-Supplementary_Table_S9-Unnamed_997
Caption: of patients in the BKT cohort are shown in Table 1 and Supplementary Table **S1**  Supplementary Tables
Genes (5): CCNJL, ADAMTS1, PLG, RPA3, WNT4

Column: 41598_2022_12610_MOESM2_ESM.xlsx-Supplementary_Table_S9-Unnamed_999
Caption: of patients in the BKT cohort are shown in Table 1 and Supplementary Table **S1**  Supplementary Tables
Genes (5): MACROH2A1, MCPH1, ANLN, RPL26, PLXNB1

Column: 41598_2022_12610_MOESM2_ESM.xlsx-Supplementary_Table_S9-Unnamed_1000
Caption: of patients in the BKT cohort are shown in Table 1 and Supplementary Table **S1**  Supplementary Tables
Genes (5): CEP41, MOV10L1, PLXNB3, E2F8, RPS3

Column: 41598_2022_12610_MOESM2_ESM.xlsx-Supplementary_Table_S9-Unnamed_1001
Caption: of patients in the BKT cohort are shown in Table 1 and Supplementary Table **S1**  Supplementary Tables
Genes (5): FZD3, KIF20B, RPS6, FBXW5, PML

Column: 41598_2022_12610_MOESM2_ESM.xlsx-Supplementary_Table_S9-Unnamed_1002
Caption: of patients in the BKT cohort are shown in Table 1 and Supplementary Table **S1**  Supplementary Tables
Genes (5): FBXO31, PMP22, MAD2L1BP, RPS6KB1, ETAA1

Column: 41598_2022_12610_MOESM2_ESM.xlsx-Supplementary_Table_S9-Unnamed_1003
Caption: of patients in the BKT cohort are shown in Table 1 and Supplementary Table **S1**  Supplementary Tables
Genes (5): ATP7A, EHMT1, RRM2, SPIN2A, ARHGEF10

Column: 41598_2022_12610_MOESM2_ESM.xlsx-Supplementary_Table_S9-Unnamed_1004
Caption: of patients in the BKT cohort are shown in Table 1 and Supplementary Table **S1**  Supplementary Tables
Genes (5): RIPPLY3, MDC1, NLE1, CSPP1, RTKN

Column: 41598_2022_12610_MOESM2_ESM.xlsx-Supplementary_Table_S9-Unnamed_1005
Caption: of patients in the BKT cohort are shown in Table 1 and Supplementary Table **S1**  Supplementary Tables
Genes (5): MAPK12, IL20RB, PIMREG, NEK11, CEP135

Column: 41598_2022_12610_MOESM2_ESM.xlsx-Supplementary_Table_S9-Unnamed_1006
Caption: of patients in the BKT cohort are shown in Table 1 and Supplementary Table **S1**  Supplementary Tables
Genes (5): ATR, BORA, FGFRL1, CCL2, ESPL1

Column: 41598_2022_12610_MOESM2_ESM.xlsx-Supplementary_Table_S9-Unnamed_1007
Caption: of patients in the BKT cohort are shown in Table 1 and Supplementary Table **S1**  Supplementary Tables
Genes (5): DDX4, PRRX1, CEP57, MAP9, BID

Column: 41598_2022_12610_MOESM2_ESM.xlsx-Supplementary_Table_S9-Unnamed_1008
Caption: of patients in the BKT cohort are shown in Table 1 and Supplementary Table **S1**  Supplementary Tables
Genes (5): POU4F1, KNTC1, ATAD5, DMRTC2, TLR9

Column: 41598_2022_12610_MOESM2_ESM.xlsx-Supplementary_Table_S9-Unnamed_1009
Caption: of patients in the BKT cohort are shown in Table 1 and Supplementary Table **S1**  Supplementary Tables
Genes (5): ATRX, CCNP, ERRFI1, CCP110, CLSPN

Column: 41598_2022_12610_MOESM2_ESM.xlsx-Supplementary_Table_S9-Unnamed_1010
Caption: of patients in the BKT cohort are shown in Table 1 and Supplementary Table **S1**  Supplementary Tables
Genes (5): DLGAP5, KIF13A, CEP76, SOX18, INO80

Column: 41598_2022_12610_MOESM2_ESM.xlsx-Supplementary_Table_S9-Unnamed_1011
Caption: of patients in the BKT cohort are shown in Table 1 and Supplementary Table **S1**  Supplementary Tables
Genes (5): JADE1, CCNJ, FIGNL1, SASH3, CKAP5

Column: 41598_2022_12610_MOESM2_ESM.xlsx-Supplementary_Table_S9-Unnamed_1012
Caption: of patients in the BKT cohort are shown in Table 1 and Supplementary Table **S1**  Supplementary Tables
Genes (5): WDR76, SFI1, BLM, POR, PAF1

Column: 41598_2022_12610_MOESM2_ESM.xlsx-Supplementary_Table_S9-Unnamed_1013
Caption: of patients in the BKT cohort are shown in Table 1 and Supplementary Table **S1**  Supplementary Tables
Genes (5): ANKRD53, CENPK, MAP10, POU1F1, CUL7

Column: 41598_2022_12610_MOESM2_ESM.xlsx-Supplementary_Table_S9-Unnamed_1014
Caption: of patients in the BKT cohort are shown in Table 1 and Supplementary Table **S1**  Supplementary Tables
Genes (5): MED1, POU3F2, PHC3, CDK1, RRAGC

Column: 41598_2022_12610_MOESM2_ESM.xlsx-Supplementary_Table_S9-Unnamed_1015
Caption: of patients in the BKT cohort are shown in Table 1 and Supplementary Table **S1**  Supplementary Tables
Genes (5): POU3F3, PPAT, NCAPG, MELK, FBXL18

Column: 41598_2022_12610_MOESM2_ESM.xlsx-Supplementary_Table_S9-Unnamed_1016
Caption: of patients in the BKT cohort are shown in Table 1 and Supplementary Table **S1**  Supplementary Tables
Genes (5): DLL4, GINS1, CALM1, BTG4, DPEP3

Column: 41598_2022_12610_MOESM2_ESM.xlsx-Supplementary_Table_S9-Unnamed_1017
Caption: of patients in the BKT cohort are shown in Table 1 and Supplementary Table **S1**  Supplementary Tables
Genes (5): PPARD, CDK11B, ALKBH4, NR4A3, SETMAR

Column: 41598_2022_12610_MOESM2_ESM.xlsx-Supplementary_Table_S9-Unnamed_1018
Caption: of patients in the BKT cohort are shown in Table 1 and Supplementary Table **S1**  Supplementary Tables
Genes (5): TET2, PPARG, PSMD6, SFPQ, ZNF703

Column: 41598_2022_12610_MOESM2_ESM.xlsx-Supplementary_Table_S9-Unnamed_1019
Caption: of patients in the BKT cohort are shown in Table 1 and Supplementary Table **S1**  Supplementary Tables
Genes (5): MED1, SFRP1, HAUS6, MAGI2, CTC1

Column: 41598_2022_12610_MOESM2_ESM.xlsx-Supplementary_Table_S9-Unnamed_1020
Caption: of patients in the BKT cohort are shown in Table 1 and Supplementary Table **S1**  Supplementary Tables
Genes (5): BTG4, MLST8, DBF4B, CDC5L, NDE1

Column: 41598_2022_12610_MOESM2_ESM.xlsx-Supplementary_Table_S9-Unnamed_1021
Caption: of patients in the BKT cohort are shown in Table 1 and Supplementary Table **S1**  Supplementary Tables
Genes (5): ERCC6L, MYO19, TRPM4, RAD21L1, SEPTIN7

Column: 41598_2022_12610_MOESM2_ESM.xlsx-Supplementary_Table_S9-Unnamed_1022
Caption: of patients in the BKT cohort are shown in Table 1 and Supplementary Table **S1**  Supplementary Tables
Genes (5): CXCR5, CEP290, MKS1, FBXL12, CDC6

Column: 41598_2022_12610_MOESM2_ESM.xlsx-Supplementary_Table_S9-Unnamed_1023
Caption: of patients in the BKT cohort are shown in Table 1 and Supplementary Table **S1**  Supplementary Tables
Genes (5): CNTLN, CDC20, BTBD18, ODAM, MUS81

Column: 41598_2022_12610_MOESM2_ESM.xlsx-Supplementary_Table_S9-Unnamed_1024
Caption: of patients in the BKT cohort are shown in Table 1 and Supplementary Table **S1**  Supplementary Tables
Genes (5): GOLGA8N, TIPIN, NUP214, NSUN2, NCAPD2

Column: 41598_2022_12610_MOESM2_ESM.xlsx-Supplementary_Table_S9-Unnamed_1025
Caption: of patients in the BKT cohort are shown in Table 1 and Supplementary Table **S1**  Supplementary Tables
Genes (5): CEP63, NCAPG2, C1orf56, SYCE3, KIF14

Column: 41598_2022_12610_MOESM2_ESM.xlsx-Supplementary_Table_S9-Unnamed_1026
Caption: of patients in the BKT cohort are shown in Table 1 and Supplementary Table **S1**  Supplementary Tables
Genes (5): CDK5RAP3, SLC35F6, CDC25A, TTC19, CCNI2

Column: 41598_2022_12610_MOESM2_ESM.xlsx-Supplementary_Table_S9-Unnamed_1027
Caption: of patients in the BKT cohort are shown in Table 1 and Supplementary Table **S1**  Supplementary Tables
Genes (5): ANAPC1, PINX1, CDC25B, EPC1, SPDL1

Column: 41598_2022_12610_MOESM2_ESM.xlsx-Supplementary_Table_S9-Unnamed_1028
Caption: of patients in the BKT cohort are shown in Table 1 and Supplementary Table **S1**  Supplementary Tables
Genes (5): GID8, CHTF8, CEP85, CDC25C, CEP70

Column: 41598_2022_12610_MOESM2_ESM.xlsx-Supplementary_Table_S9-Unnamed_1029
Caption: of patients in the BKT cohort are shown in Table 1 and Supplementary Table **S1**  Supplementary Tables
Genes (5): CALM2, HAUS4, TESC, CDC27, BMI1

Column: 41598_2022_12610_MOESM2_ESM.xlsx-Supplementary_Table_S9-Unnamed_1030
Caption: of patients in the BKT cohort are shown in Table 1 and Supplementary Table **S1**  Supplementary Tables
Genes (5): FOSL1, YTHDC2, PPM1A, USP3, PPP1CC

Column: 41598_2022_12610_MOESM2_ESM.xlsx-Supplementary_Table_S9-Unnamed_1031
Caption: of patients in the BKT cohort are shown in Table 1 and Supplementary Table **S1**  Supplementary Tables
Genes (5): ESX1, TXNL4B, DCLRE1B, CDC34, PID1

Column: 41598_2022_12610_MOESM2_ESM.xlsx-Supplementary_Table_S9-Unnamed_1032
Caption: of patients in the BKT cohort are shown in Table 1 and Supplementary Table **S1**  Supplementary Tables
Genes (5): NABP1, CALM3, PPM1G, RBX1, PHIP

Column: 41598_2022_12610_MOESM2_ESM.xlsx-Supplementary_Table_S9-Unnamed_1033
Caption: of patients in the BKT cohort are shown in Table 1 and Supplementary Table **S1**  Supplementary Tables
Genes (5): TAS1R2, TIPIN, STIL, FEZF2, CDC42

Column: 41598_2022_12610_MOESM2_ESM.xlsx-Supplementary_Table_S11-Unnamed_2
Caption: of patients in the BKT cohort are shown in Table 1 and Supplementary Table **S1**  Supplementary Tables
Genes (79): HIF1A, CDKN1B, LILRB1, CFDP1, ADARB1, AGT, CDK5, FAS, CTNNA1, FCN1, PDX1, RFFL, TANK, PLK2, BCL2L10, ARMCX5-GPRASP2, KCNB1, TRAP1, COL2A1, GSN, RIPK3, ENDOG, DNM1L, BCL2L11, FEM1B, TOPORS, NKX2-5, HYOU1, IL1A, ADA, NOTCH1, CDKN2A, YWHAQ, PPIF, ACAA2, MSX1, CNTF, FAF1, TRIM32, RBCK1, CD24, CDKN2D, PSME3, DNMT1, PARK7, SLC7A11, KHDC1L, ADCYAP1, NR1H3, E2F3, CYBB, UBE4B, KDM1A, ZMPSTE24, TRAIP, RAMP2, LILRA2, CAPN10, ETV6, HDAC6, PPARGC1A, CREB3, CD160, APAF1, CRH, ADAM8, DNMT3A, ABCA7, EPO, HSPB6, CIDEA, CCR5, MAEA, FOXC1, XKR4, DLC1, GAS6, HTRA2, NACC2

Column: 41598_2022_12610_MOESM2_ESM.xlsx-Supplementary_Table_S11-Unnamed_3
Caption: of patients in the BKT cohort are shown in Table 1 and Supplementary Table **S1**  Supplementary Tables
Genes (115): BAD, AGT, STK25, E2F1, HYOU1, YAP1, PDCD4, ATG7, ERBB4, ARMCX5-GPRASP2, PDCD6, LILRA2, CLU, ADCYAP1, FASLG, PPIF, PTGS2, TRAP1, CCR5, TP53, NOC2L, CDKN1A, TSC22D3, METTL21C, CYCS, XKR6, GAS6, DAPK3, RACK1, HDAC6, SLC25A4, KCNB1, PSMD14, SYT11, FAF1, NKX2-5, NOX1, DFFB, MAP2K4, GAPDH, BIRC2, SRA1, XKR4, CDKN2A, CDKN2D, LGALS16, DFFA, RFFL, DNMT1, PTCRA, C1QTNF4, RBCK1, CARD16, PAK4, LILRB1, HMGCR, CFDP1, BCL2L11, FCN2, DNASE1L3, PAX2, RASGRP1, ZSWIM2, YWHAQ, HTRA2, IL1B, ENDOG, MAEA, MPV17L, MMP9, BCL2L10, AGER, GZMH, CREB3, BAX, PAK2, CD300LF, EDN1, TLR6, CRYAB, PARK7, ABCA7, RPL11, FGFR2, EIF2S1, SIRT1, ANO6, PIAS4, GSN, CSF2, PARP1, OCLN, RIPK3, E2F3, IGF1, SERINC3, HSPB6, HSPA1A, GHSR, PSME3, CDK5, BLCAP, CD160, FOXC2, NEUROD1, HSF1, FOXC1, HIF1A, ANXA1, DNM1L, ENO1, CCR7, ADAM8, MERTK, DLL1

Column: 41598_2022_12610_MOESM2_ESM.xlsx-Supplementary_Table_S11-Unnamed_4
Caption: of patients in the BKT cohort are shown in Table 1 and Supplementary Table **S1**  Supplementary Tables
Genes (136): NACC2, LRRK2, EXOC5, HYOU1, NONO, PDCD10, FLT3LG, HSPB6, TSC22D3, TRAF3IP2, FAS, GAPDH, ANXA1, RFFL, SIGMAR1, TNFRSF1A, GHSR, GAS6, RBCK1, CRYAB, NOD1, MCL1, FOXP1, ALOX15, TRAIP, MAP2K4, ATF2, RIPK3, PARP1, PARK7, PDCD6, ACAA2, BCAP31, SRSF6, BIRC3, CD160, PPP1R13B, RPL26, FIS1, LGALS16, PDCD4, SERPINB13, MYBBP1A, PTCRA, IRF7, PINK1, FGA, LANCL1, RASGRP1, BDKRB2, PRKCA, PLAUR, FAP, ARL6IP5, JMJD6, CDKN2A, ACIN1, E2F3, CAPN10, CEBPB, STK25, CTNNA1, TMEM106A, WNT5A, ZMYND11, RFPL1, PPIF, IL1A, PTGS2, AKAP8, SIRT1, DEFB114, CXCR2, PPARGC1A, AGT, DDIAS, BCL2L11, SERPINB9, NKX2-5, FOXC2, ADAM8, XKR7, MAL, PSME3, DFFB, TREM2, MAP3K12, RHOBTB3, MSX1, CCR5, ATG7, DLL1, RNF183, TRAP1, DNM1L, KIT, POU3F4, GZMB, CHEK2, TOPORS, HSPA1B, HTRA2, HGF, EFNA1, DIPK2A, NOTCH1, PAX2, PTH, AKT1, BIRC2, GSN, PRELID1, HCAR2, ZNF385A, HSPB1, CX3CR1, TLR3, DIABLO, E2F1, PARP2, TNFRSF21, GCLC, HIF1A, CTSL, SIRT5, BCL2L10, HEBP2, IL6, EPO, KHDC1L, CYLD, ARF6, YAP1, LILRB1, MERTK, RAD9A

Column: 41598_2022_12610_MOESM2_ESM.xlsx-Supplementary_Table_S11-Unnamed_5
Caption: of patients in the BKT cohort are shown in Table 1 and Supplementary Table **S1**  Supplementary Tables
Genes (144): CTSV, PPARGC1A, COL4A3, LGALS13, SIRT2, CDKN2D, RACK1, TMEM14A, PYDC2, TLR6, KRT8, MERTK, PSME3, MAP3K12, FBXW7, ATF3, PARK7, RPS3, PARP2, PEAR1, NLE1, YWHAQ, EP300, SERINC3, BNIP3, XIAP, PPP1R13B, CCR5, FEM1B, BAX, SIRT4, MSX2, PDX1, ANKRD2, TNF, SELENOS, KITLG, CD160, BCAP31, PRKCD, CDK5, EIF2AK4, C1QTNF4, FGB, CDKN1A, CCN1, CASP12, TNFRSF1B, LAMP1, DFFA, FAS, IL6, MCL1, PRKN, LTK, INHBA, LEF1, RBCK1, PDCD4, IL1B, CTSL, SIRT1, DNASE1L3, CRKL, SLC25A4, ZSWIM2, HDAC6, DAPK3, BIRC3, BCL2L10, LGALS9, YBX3, PPIF, PRKCA, ENDOG, IL2, CCL2, CYBB, TREX1, LRRK2, EFNA1, ZC3H8, EDN1, TCF7L2, DHX9, FGF4, AXL, DNM1L, BCL2L11, TRIM32, BAD, FCER1G, AKT1, LANCL1, RIPK3, BDKRB2, IL4, CDKN2A, NKX2-5, TMBIM6, IL2RA, JAK2, TRAF3IP2, DDIT3, SFRP4, CTNNB1, BMP7, RPS7, RFFL, HYOU1, ALOX15, CHEK2, RPL26, GPNMB, EIF2S1, PDCD10, BBC3, HIF1A, PRDM11, CHUK, GHSR, LGALS16, DDIAS, HCAR2, HMGB1, SST, GABARAP, KDELR1, BAK1, DNMT1, VPS35, SHH, IFNG, XKR5, SIRT5, SPON2, ZPR1, ADAM10, ING2, IGF1, CIDEA, GPER1, DLL1, HNRNPK

Column: 41598_2022_12610_MOESM2_ESM.xlsx-Supplementary_Table_S11-Unnamed_6
Caption: of patients in the BKT cohort are shown in Table 1 and Supplementary Table **S1**  Supplementary Tables
Genes (154): FEM1B, RGCC, HIPK1, LYN, BIRC7, SIGMAR1, PIH1D1, SERINC3, SSTR3, SRGN, HTRA2, BCL2L11, CTSZ, BIRC2, NOC2L, TMBIM6, LRRK2, YBX3, TGFB2, RNF41, HSF1, NONO, XKR4, PRELID1, JAK2, TRIM32, PRKDC, RIPK1, IL10, LAMP1, MERTK, TMC8, NOL3, PRKCA, ING2, CREB3, TRAP1, CCL5, JMY, APOH, RACK1, SIRT4, PDCD6, NOX1, FGF4, EPO, STK25, LGALS9, BBC3, NOTCH1, TOP2A, LEF1, AKT1, PINK1, BAX, BCL2L1, RNF34, SCN2A, ANO6, ARHGEF2, HGF, MPV17L, ARFGEF2, PIAS3, WFS1, PMAIP1, ZMYND11, CD274, RFFL, EDN1, ERP29, CD160, XKR9, GIMAP8, TREM2, DMPK, CARD16, AKAP8, BID, TICAM1, ARG2, HNRNPK, SIRT1, CLEC5A, SFN, MEGF10, PTEN, RIGI, PTCRA, CRLF1, DIPK2A, NEUROD1, GHSR, TNFRSF1A, GPAM, HEY2, NF1, HMGCR, STAMBP, THEM4, PAWR, JAK3, PIK3CA, PARP2, HNF1B, XKR6, ACVR1C, CAPN10, APP, CCR7, FASLG, UBB, PPIF, PARK7, MFF, MEF2C, NOD1, CDKN2D, FGG, LILRB1, CCL19, IL12A, HIF1A, ADAM17, DAB2IP, KRT18, SERPINB9, PRKCD, ACAA2, FOXC1, TLR6, SFPQ, PSMD14, RPS3, DNASE2, PTH, C2, CXCR2, ZFP36L1, IRF7, BMP7, PRKCH, GRINA, SLC25A5, FADD, NFKBID, VDR, CYLD, KDELR1, KDM1A, PAX2, RIPK3, ZNF675, AGER

Column: 41598_2022_12610_MOESM2_ESM.xlsx-Supplementary_Table_S11-Unnamed_7
Caption: of patients in the BKT cohort are shown in Table 1 and Supplementary Table **S1**  Supplementary Tables
Genes (144): BCL2L10, XKR7, CD300LF, MTOR, CYLD, MEF2C, ZPR1, NOD2, ZFP36, LGALS9, ENDOG, LANCL1, XKR8, TRAF2, CAAP1, IL6, PTEN, DIPK2A, FOXC1, ABL1, CASP12, MET, EFNA1, HLA-G, TP53, RACK1, FOXC2, ING2, PTH, RAG1, GHSR, CASP3, PAX2, RBCK1, SFN, JAK3, SOX9, JAK2, FCN3, NOD1, PRKCI, FAF1, FCER1G, CCL21, PARP1, BOK, TRAF3IP2, GSK3A, DDIT3, SFRP1, SIRT1, HEBP2, HSPA1A, ATF2, F2RL1, PSME3, LYN, ATG7, IFNG, TIMP3, NCK1, KDM1A, TMEM123, POU3F4, SMAD3, IL7R, CASP8, SKIL, LGALS13, GPX1, BBC3, EIF2AK4, IDO1, PRKCH, TRAP1, BAD, BAX, PRKCD, YAP1, ANO6, MDM2, CAST, DNMT1, TMC8, ITPKB, HAND2, IRF3, COL2A1, PIK3CG, C3, ZNF385B, ARHGEF2, FAIM2, EIF2S1, BCL2L12, IL10, SNW1, TNFRSF1B, RYR2, NOX1, CHEK2, PDCD10, BIRC3, RIPK3, DHX9, BNIP3, PAX8, JTB, CHL1, EYA4, DAPK3, HEY2, SLC7A11, LILRA2, RPS6, WWOX, CAPN10, RIPK1, MIF, PDCD4, PIK3CB, FADD, GATA4, BCAP31, HYOU1, AXL, KIT, DLC1, CCL2, DEDD2, PTCRA, TRAIP, SOD1, IRAK3, SERINC3, PRKN, LRP6, PARK7, ZSWIM2, CLC, FOXP1, RFFL, IL12B, CCAR2

Column: 41598_2022_12610_MOESM2_ESM.xlsx-Supplementary_Table_S11-Unnamed_8
Caption: of patients in the BKT cohort are shown in Table 1 and Supplementary Table **S1**  Supplementary Tables
Genes (127): CASP8, BCL2L11, GATA4, LGALS9, PINK1, TNFSF13B, GZMB, PTK2B, CHD8, IVNS1ABP, DDX5, EYA1, CD274, APOH, HTRA2, DICER1, GHRL, TICAM1, FGA, BCL2L1, CCL19, CDKN2D, ERP29, CYP1B1, CLC, PGAM5, PDX1, ADARB1, CTSC, GHSR, IRF7, DFFA, CSF2, HIF1A, STK25, XKR5, GLI3, AGT, ZNF385A, TBX1, CARD8, KITLG, SFRP1, PYDC2, PIK3CB, LGALS16, CHRNA7, DEDD2, NUPR1, BTG1, GPER1, TSC22D3, LBP, SIRT1, CASP9, CRLF1, MUC1, FOXC2, SMAD3, HSPB1, FBXW7, IDO1, SLC39A10, NOL3, IFNGR1, TNFRSF21, BAX, VDR, BMP4, PRKCH, ABL1, BCAP31, PIK3CD, GPX1, FADD, SELENOS, HIPK1, NES, E2F1, SRSF6, HGF, KDM1A, SCARB1, SPON2, CXCL12, CASP1, PMAIP1, RACK1, CCL26, CASP2, COL4A3, ANO6, GSK3B, MIF, ACAA2, CLU, SLC25A4, MLLT11, PARK7, LRRK2, FASLG, CCR5, FBH1, YAP1, GAS6, SHH, TIRAP, LILRB1, DNM1L, ZSWIM2, C2, RB1, FCN1, SH3GLB1, SLC35F6, GCLC, SCRIB, RAG1, PRKCI, PPP1CA, PDCD4, CCL2, CXCR2, NQO1, YBX3, C4A, SYT11

Column: 41598_2022_12610_MOESM2_ESM.xlsx-Supplementary_Table_S11-Unnamed_9
Caption: of patients in the BKT cohort are shown in Table 1 and Supplementary Table **S1**  Supplementary Tables
Genes (122): MUC1, CLEC5A, CCL2, CXCR2, JAK3, DAB2IP, CASP8, TRIAP1, BCL2L1, MAGEA3, EYA2, HNF1B, FGA, CIDEA, ATG3, DNAJA3, ATG7, DFFB, RGCC, IL12A, CASP4, RNF183, FGB, EPHA7, NMT1, LRRK2, IFNG, NTRK1, CECR2, CREB3, PPIF, ARHGEF2, ANXA1, RIGI, AGT, PARK7, GATA2, MMP9, XKR9, NACC2, ATF4, GPNMB, FADD, TP63, SCRIB, MEF2C, AZU1, LILRA5, MDM2, SFRP1, ZNF385A, BMP4, KDELR1, PPARGC1A, CCL5, PINK1, MCL1, BCL6, CCR7, EFNA1, TCF7L2, SIRT1, PTPN2, HMGCR, C1QTNF4, CYLD, YWHAQ, BMP7, GAS6, BIRC2, GZMB, C3, TFAP4, TREM2, HIF1A, USP17L10, MLKL, CEBPB, TOPORS, HGF, TRAF2, LGALS9, ADIPOQ, BOK, ERRFI1, PPP2R1A, E2F3, KLF2, C4B, AKT1, CIB1, CCL21, RACK1, PRKCI, GIMAP8, PDCD1, MIF, EDAR, CTNNA1, HSPB1, MYC, ADAM8, E2F1, SIRT5, ANP32B, ING2, CRKL, PELI3, NAIF1, NUPR1, PIK3CD, ITGA4, IL2, PTGIS, SFN, SKIL, SERINC3, GPX1, FCN2, PSME3, RFFL, CCN1

Column: 41598_2022_12610_MOESM2_ESM.xlsx-Supplementary_Table_S11-Unnamed_10
Caption: of patients in the BKT cohort are shown in Table 1 and Supplementary Table **S1**  Supplementary Tables
Genes (119): PLAUR, HSH2D, CHCHD10, TMEM102, PPIF, PMAIP1, TP53, GSDME, UBQLN1, BID, PIM2, IGF1, GSN, SLC7A11, ZNF675, DDIT3, ARG2, PRELID1, BNIP3, ARFGEF2, HCAR2, RRM2B, IL10, EDN1, ARL6IP5, PHLDA3, PAX8, LY96, BAX, BMPR1B, RB1, JAG2, NCOA7, CORO1A, FGB, INS, AGTR2, IER3IP1, CXCL12, TRAF2, LGALS14, MLLT11, MMP3, DFFA, MIF, CTTN, USP17L11, FGG, OPA1, PRR7, NACC2, BOK, C4A, IL7R, PPARG, IRF7, PPP2R1B, CHUK, CREB3, SLC39A10, DEFB114, FCER1G, GATA2, HMGB2, PRKDC, RIPK1, TAF9B, SIVA1, EYA3, JAK3, DNASE1L3, HSF1, CDKN2D, SIRPA, HNF1B, FEM1B, MT3, RHOBTB3, CLU, SIRT1, XKR6, WFS1, APP, EGLN3, NOC2L, PYDC1, H1-0, IL12B, COL2A1, SOX9, RHOG, FOXO3, GNB1, ENDOG, P2RX7, BIRC3, EYA2, HYOU1, CRIP1, GATA3, HNRNPK, LRRK2, PSEN1, MET, E2F2, TNFRSF10C, DAPK1, LGALS9, NOD2, LGALS16, RIPK3, API5, DNMT3A, SIRT4, FZD9, STK17B, CDKN1A, SELENOS, RACK1
